Paper: PMC12082131
Source: Rummagene, which extracts columns of genes from supplementary tables. Genes are given as human symbols even where the study used another organism, and not in the table's order.

Column: BNEO_NEO-2024-000225-mmc1.pdf-1-Unnamed_0
Genes (16): TFRC, CD14, CD22, DNTT, CD38, PTPRC, FUT4, ANPEP, CD19, CD33, CD36, KIT, CD34, FCGR1A, CR1, MME

Column: BNEO_NEO-2024-000225-mmc1.pdf-2-Gene
Genes (25): CEBPA, FLT3, NPM1, MPL, DNMT3A, EPOR, EPAS1, KDM6A, NF1, BCORL1, BCOR, EZH2, ASXL1, JAK2, KRAS, IDH1, CALR, KIT, CBL, IDH2, ETV6, PHF6, NRAS, KMT2A, PRPF40B

Column: BNEO_NEO-2024-000225-mmc1.pdf-3-RAD21
Genes (15): SF3A1, VHL, SRSF2, SMC1A, ZRSR2, RUNX1, WT1, SF3B1, TP53, SETBP1, TET2, STAG2, SH2B3, THPO, U2AF1
